Paper: PMC4819764
Source: Rummagene, which extracts columns of genes from supplementary tables. Genes are given as human symbols even where the study used another organism, and not in the table's order.

Column: jhg2015141a.nxml--Gene
Caption: function, as well as neuronal function of these 32 gene products is shown in **Table 2**  Possible function of identified genes in the central nervous systemABCA3ARHGAP19CAMSAP3DDX50ECSITENO3FAHD1FRRS1HERC1ITGA10LARP1NECAP2NUP205OBSCNOR6P1OSMRPCNXPEAK1PLEKHA4POGZPOLR1EPPCSPRKD2RPP40SERPINB7SLC41A2SMOWDR20WNK2YAF2ZFHX3ZFPM2
Genes (32): POGZ, ECSIT, OBSCN, ZFHX3, YAF2, NUP205, RPP40, CAMSAP3, ITGA10, HERC1, WDR20, PLEKHA4, ARHGAP19, PCNX1, POLR1E, SLC41A2, OSMR, OR6P1, FRRS1, FAHD1, PEAK1, PRKD2, WNK2, ENO3, ZFPM2, SERPINB7, LARP1, PPCS, DDX50, NECAP2, ABCA3, SMO
